Source: Rummagene, which extracts columns of genes from supplementary tables. Genes are given as human symbols even where the study used another organism, and not in the table's order.

Genes (6): CYP3A4, CYP2C9, UGT1A9, CYP2B6, CYP2C8, UGT1A1
Column: 13020_2020_Article_349.nxml--Isozymes
Caption: The AIC and SC values (Table **2**)  Inhibition parameters of circulating alkaloids and saponins against several CYP and UGT isozymesCYP2C9UGT1A1CYP2C8CYP2B6CYP3A4UGT1A9

Genes (9): MAB21L3, C6, C9, DIO2, C7, C3, C5, DIO3, PLEKHM1
Column: 13020_2020_349_MOESM1_ESM.docx-1-ID
Caption: In this study, phenacetin (**1**)  Additional file 1: Table S1. Information of unchanged compounds in rats after a 30 min-infusion of Kang-Ai injection (6 mL/kg) by UHPLC/Q-TOF–MS. Table S2. Linear correlation parameters, limits of detection (LODs) and lower limits of quantification (LLOQs) of each circulating compound in rat plasma after a 30 min-infusion of Kang-Ai injection (6 mL/kg). Table S3. Relative standard deviation (RSD) values of intra-day and inter-day precisions, and of sixteen compounds in rat plasma after a 30 min-infusion of Kang-Ai injection (6 mL/kg). Table S4. Matrix effect and extraction recovery of each compound and two internal standard (IS) in rat plasma after a 30 min-infusion of Kang-Ai injection (6 mL/kg). Table S5. Stability results of each compound and internal standard in rat plasma after a 30 min-infusion of Kang-Ai injection (6 mL/kg). Table S6. Linear correlation parameters, LLOQs of twenty analytes in rat urine after a 30 min-infusion of Kang-Ai injection (6 mL/kg). Table S7. Linear correlation parameters, LLOQs of twenty-one analytes in rat bile after a 30 min-infusion of Kang-Ai injection (6 mL/kg). Table S8. The IC50 values of six circulating alkaloids and saponins towards several recombinant CYP and UGT isozymes. Data represent the mean ± standard deviation of triplicate. Fig S1. Effects of different incubation conditions on the metabolism of mephenytoin by human CYP2C19 (mean ± SD, n = 3). (A) Tris buffer concentration; (B) pH values; (C) MgCl2 concentration; (D) NADPH concentration; (E) incubation time; (F) protein concentration. Fig S2. Effects of different incubation conditions on the metabolism of estradiol by UGT1A1. (A) Tris buffer concentration; (B) pH values; (C) MgCl2 concentration; (D) UDPGA concentration; (E) incubation time; (F) protein concentration. Data represent the mean ± standard deviation of triplicate. Fig S3. Chemical structures (A) and content levels (B) of circulating alkaloids, astragalosides and ginsenosides in rats after intravenous Kang-Ai injection (6 mL/kg). See Additional file 1: Table S1 for compounds identification and names. Fig S4. Representative MRM chromatograms of sixteen circulating compounds in plasma. (A) blank plasma, (B) blank plasma spiked with sixteen analytes at LLOQs, (C) rat plasma samples at 0.5 h after an intravenous 30 min-infusion of Kang-Ai injection. Fig. S5 Effects of several circulating compounds towards eight expressed CYP isozymes and three recombinant UGT enzymes. (A) matrine, (B) ginsenoside Rf, (C) ginsenoside Re, (D) ginsenoside Rd, (E) ginsenoside Rb1; The probe substrates were incubated at 37 °C in the absence (control, 0 μM) and presence of tested compounds (1, 10, and 100 μM for matrine; 0.1, 1, 10 and 100 μM for astragalosides and ginsenosides). Data represent the mean ± standard deviation of triplicate, (* compared with those of control, * p < 0.05)

Genes (10): C9, C3, ID1, DIO2, C5, C6, PLEKHM1, C7, MAB21L3, DIO3
Column: 13020_2020_349_MOESM1_ESM.docx-2-ID; 13020_2020_349_MOESM1_ESM.docx-4-ID

Genes (11): C4A, PLEKHM1, DIO2, C2, C6, C5, C7, MAB21L3, C9, C3, DIO3
Column: 13020_2020_349_MOESM1_ESM.docx-5-ID

Paper: PMC7339578
